Source: Rummagene, which extracts columns of genes from supplementary tables. Genes are given as human symbols even where the study used another organism, and not in the table's order.

Genes (5): EGFR, ESR1, HSP90AA1, PIK3CA, STAT3
Column: molecules-30-02127.nxml-Table_1-Gene

Paper: PMC12114063
